Paper: PMC10324885
Gene lists read by software from the paper's tables and supplementary files (Rummagene). Names were converted to human gene symbols, whatever the organism studied; row order is not kept.

Column: jrd-28-2-94.pdf-2-Unnamed_1
Genes (21): ABCA13, AKAP3, BNIP2, CD180, CNTN6, COL22A1, FLNB, HS6ST1, INKA2, MAGI3, NAPG, NRDE2, PRMT8, RAP2A, SHROOM3, SIX6, SLC35F4, SPRY4, TMCO5A, TMEM252, ZNRF3
